Paper: PMC11831814
Gene lists read by software from the paper's tables and supplementary files (Rummagene). Names were converted to human gene symbols, whatever the organism studied; row order is not kept.

Column: 40035_2025_Article_467.nxml-Table_2-Gene
Genes (6): CHCHD2, LRRK2, PARK7, PINK1, TRAP1, VPS35

Column: 40035_2025_Article_467.nxml-Table_4-Target
Genes (6): G6PD, PCK2, PFKFB3, PGK1, SLC2A1, SLC5A2
